Paper: PMC5633869
Gene lists read by software from the paper's tables and supplementary files (Rummagene). Names were converted to human gene symbols, whatever the organism studied; row order is not kept.

Column: 12951_2017_299_MOESM2_ESM.docx-1-Reference_Gene
Caption: changes under experimental conditions (see Additional file 1). A preliminary test was performed using BEAS-**2**  Additional file 2. Assessment of the qPCR amplification of the reference genes, as influenced by AuNP treatment of BEAS-2B human cell line
Genes (6): ACTB, GAPDH, GUSB, HPRT1, TBP, YWHAZ
